Source: Rummagene, which extracts columns of genes from supplementary tables. Genes are given as human symbols even where the study used another organism, and not in the table's order.

Genes (11): ZNF367 TCF3 MTA2 FOXM1 E2F1 E2F8 MYBL2 HMGB2 ZNF296 ZBED4 E2F2
Column: fgene-15-1401100.nxml-TABLE_2-Gene_ID

Genes (8): ZNF641 AR ZFPM2 PURA NFIC NFIA ZNF25 CREBL2
Column: fgene-15-1401100.nxml-TABLE_2-Gene_ID_1

Genes (20): FRS2 AR SYNJ2BP PRKD1 PTPRM TEK CAV2 SAV1 COL8A1 GLUL STXBP4 JCAD VSTM4 BMPR2 ZFP36L1 INTU IGFBP5 NUPR1 PURA NFIB
Column: fgene-15-1401100.nxml-TABLE_3-Gene_ID

Genes (19): DAB2 YAP1 KDR KLF9 BCL2L2 NR2F2 FLT1 NRP1 AGTR1 RGN SPARC ATOH8 IGFBP4 CYP7B1 NOTCH2 PGR AKT3 FGF1 MMRN2
Column: fgene-15-1401100.nxml-TABLE_3-Gene_ID_1

Genes (17): AR PARP1 TUBB4B TEK MAP2K2 PLK1 RARB KDR AKT3 IDH2 PSMB10 PGR NTRK2 CDK1 TUBA4A FLT1 TUBA1B
Column: fgene-15-1401100.nxml-TABLE_8-Drug_target_gene_ID

Paper: PMC11163056
